Paper: PMC6636789
Gene lists read by software from the paper's tables and supplementary files (Rummagene). Names were converted to human gene symbols, whatever the organism studied; row order is not kept.

Column: hpz053_suppl_supplementary_table_1.doc-0-Gene_Name
Caption: standard protocols. Next-generation sequencing of 41 monogenic hypertension-related genes was performed for the proband (**Supplementary Table 1**)  Click here for additional data file
Genes (40): AIP, ARMC5, CACNA1D, CACNA1H, CLCNKB, CUL3, CYP11B1, CYP21A2, EGLN1, EGLN2, EPAS1, FH, HSD11B2, KCNJ1, KCNJ5, KIF1B, KLHL3, MAX, MEN1, NF1, NOS3, NR3C1, NR3C2, PDE11A, PDE3A, PDE8B, PRKAR1A, SCNN1B, SCNN1G, SDHA, SDHAF2, SDHB, SDHC, SDHD, SLC12A1, SLC12A3, TMEM127, VHL, WNK1, WNK4
